Source: Rummagene, which extracts columns of genes from supplementary tables. Genes are given as human symbols even where the study used another organism, and not in the table's order.

Genes (7): GAPDH, LPL, RUNX2, SOX9, EGF, ALPL, VEGFA
Column: 12951_2024_2524_MOESM1_ESM.docx-0-Gene

Paper: PMC11097419
